Paper: PMC2606039
Source: Rummagene, which extracts columns of genes from supplementary tables. Genes are given as human symbols even where the study used another organism, and not in the table's order.

Column: v1.xml-TABLE_1-Growth_stage_PrecrisisCrisis
Genes (24): ANXA10, BRAF, CDH11, CDH2, DSC3, EEF1A2, EGFR, ERBB2, ETS1, HOXA4, HOXA7, HOXA9, MECOM, MET, MYB, MYC, PIK3CA, RAB25, RAB6B, STAT1, STAT3, THBS1, TLX1, VSX2
